Gene lists read by software from the paper's tables and supplementary files (Rummagene). Names were converted to human gene symbols, whatever the organism studied; row order is not kept.

Genes (5): CCR2, CCR5, CMKLR1, CXCR3, CXCR4
Column: v319.xml-Table_1-Receptor

Paper: PMC11180593
